Paper: PMC13670256
Source: Rummagene, which extracts columns of genes from supplementary tables. Genes are given as human symbols even where the study used another organism, and not in the table's order.

Column: v1.xml-1-Gene
Genes (5): ACAN GAPDH IL6 MMP13 MMP3
